Source: Rummagene, which extracts columns of genes from supplementary tables. Genes are given as human symbols even where the study used another organism, and not in the table's order.

Genes (20): CELSR2, EPPK1, GPAT2, GRIN2C, KLHL11, MMP15, MTCL2, NAV1, NCOR2, NTSR1, OBSCN, PKD1, PLBD2, PLEC, PLXND1, SACK1G, ST14, STING1, WNT16, ZNF460
Column: 253_2024_13316_MOESM1_ESM.pdf-9-AC131212_2

Genes (23): ABCA2, ADGRA2, CACNG6, CARD14, CCDC200, CSF1, EPPK1, ESR1, FAM20C, FASN, FAT2, FCGBP, FOSB, IQSEC2, MEGF8, NID1, NT5C3A, OBSCN, PGAM5, PIEZO1, PLXNB2, TAPBP, ZBTB37
Column: 253_2024_13316_MOESM1_ESM.pdf-10-PHETA1

Genes (23): AMIGO3, ARPIN, CACNG6, CEP19, EGR1, EPHB3, FOSB, GAA, GIMAP7, HSD3B7, LHX4, LRP3, MARVELD1, NT5C3A, PIEZO1, PLXNB2, PZP, SDK2, SLC1A5, STYX, THEM6, YTHDF2, ZNF469
Column: 253_2024_13316_MOESM1_ESM.pdf-11-LINC02604

Genes (23): A2M, ADAT3, ATP2A3, CACNA1D, CBL, FLNA, FSCN1, GBP6, H6PD, KMT2D, LRP3, MGRN1, MIF, NCKAP5L, PHETA1, PKD1, PLBD2, PLXNA1, PPARGC1B, RNPEPL1, SETD1B, SLC45A3, TTYH3
Column: 253_2024_13316_MOESM1_ESM.pdf-14-AC243964_4

Genes (22): ADAT3, CALCRL, CCDC200, CCRL2, CDC42EP1, CEP19, CXCR2, ENHO, FAT2, FCGR1A, FLNA, KMT2D, MGRN1, MTCL2, PLBD2, RPS6KA1, RXFP4, SLIT1, TBC1D16, TTYH3, UAP1L1, ZNF703
Column: 253_2024_13316_MOESM1_ESM.pdf-17-ZNF460

Genes (22): AMIGO3, CCRL2, CSRNP1, CYP2S1, FLYWCH1, FOXK1, GALM, H3-5, LRP3, MMP15, NCKAP5L, NCOR2, NTSR1, PDE4B, PIEZO1, PLXND1, PMEL, PROSER3, PRR33, TSPAN4, ZNF469, ZNF766
Column: 253_2024_13316_MOESM1_ESM.pdf-18-AC020978_9

Genes (16): ABCA2, ACACA, ADGRA2, C1orf74, EPHB3, H3-5, H6PD, PLBD2, RNPEPL1, SELENON, SETD1B, SNAI1, SNX33, SRCAP, TRIM6, VASH1
Column: 253_2024_13316_MOESM1_ESM.pdf-19-IQSEC2

Paper: PMC11519154
